Paper: PMC5240108 (part 1 of 2)
Source: Rummagene, which extracts columns of genes from supplementary tables. Genes are given as human symbols even where the study used another organism, and not in the table's order.

Column: srep40599-s3.xls-atRA_A_f-Genes_significantly_regulated_by_atRA_during_A_fumigatus_challenge
Caption: Supplementary Dataset 2
Genes (638): CLEC4A, PHC1, CD14, FMNL2, CFP, FIG4, SH3RF3, GGA2, BATF3, HPSE, HTRA4, RTL5, VPS53, UPP1, DRAM1, ASB2, PIK3CG, SAMD1, CLIP2, EID3, SEMA3C, SHF, PRKCD, GABBR1, HNRNPLL, CAPN2, LIF, NDRG1, BAZ1B, P2RY1, PLAC8, MS4A4A, MYL9, CD300LB, NFAT5, ALOX5, CRYBG1, PIK3R1, GPRIN3, ANGEL1, AMZ1, SPTBN1, RRAD, TNFRSF4, KLHDC8B, NADK, ZBTB7B, FNDC4, MPZL1, CD82, TBC1D12, GGH, CD300C, ADGRG3, CCDC71L, FADS1, HVCN1, CYP27B1, PSTPIP1, SH2D3C, LDLRAD4, CST6, CAMSAP2, SYN1, CDC42EP3, NID1, SELENOI, ARHGAP31, UCHL1, CEP63, PLXND1, RGS16, SACK1G, TLE3, CRADD, SEMA6B, PDGFA, ABCG1, OR8G5, SNTB1, RTN1, TNF, CD84, PLCB1, HEBP1, CASP9, MMP9, ALDH1A1, TIMP1, EPOP, IL27RA, KIAA0930, EPAS1, IL3RA, NHERF1, DHRS9, SQLE, CHST11, DOCK5, SH3PXD2B, SERPINB1, CNST, FUCA1, LBR, FARP2, NSMF, PRDX1, TKTL1, CXCL6, RHOBTB2, ANXA11, ORM1, PRDM1, TSPAN33, APOC1, ITGA5, BTBD19, INHBA, VIM, KLF10, PSTPIP2, ZDHHC7, HIPK2, ESYT1, CPEB2, SIPA1, PFDN1, GNPTAB, PTGES, PAPSS2, TMSB4X, ATP13A2, PRAM1, GSN, CNNM4, BCL7B, DOCK8, C1orf198, SEMA7A, SCCPDH, PLEKHM3, EMP3, RPS6KA2, SNAI3, GADD45G, SINHCAF, LDLRAP1, CAVIN1, MAP4, SLC5A3, ANGPTL4, SCD, CISH, IL1R2, BCL2A1, GCLC, ABCC5, DUSP2, LILRA1, INF2, DOCK4, TFPI2, RBP7, HELZ2, TSC22D1, ESPL1, APOBR, SOWAHD, MAD1L1, MTMR11, CD226, NCR3LG1, DLG4, CXCL1, ST3GAL6, KIAA0513, TMEM45B, CCL1, VAMP8, PLD3, PRXL2B, OPN3, BAALC, REV3L, PCID2, SSBP4, CEBPA, SVIL, TCN2, FADS3, PTGER4, CCL3L3, GDF15, RTN4RL2, ADPRH, SDSL, HIP1, FPR2, SNX18, POU2F2, ANKRD13D, TNFRSF18, PI3, PISD, RHOBTB3, MILR1, GNG2, AHNAK, CLMN, RGL1, PHOSPHO1, H2AC25, MBP, SLC16A10, LILRA6, SLC2A3, TP53I11, ZBTB46, SREBF1, ATP2A3, TLNRD1, TINAGL1, STARD4, ARL4A, NLN, OLFM2, GYPC, SDS, SIPA1L2, CAB39L, EPHX1, IL1RAP, ARHGEF26, APBB1, ATG2A, SORBS3, AP1S1, RCC2, G0S2, KLF3, NT5DC2, ABCA1, ME1, AGPAT3, PTMS, RHBDD2, SERPINB2, SELL, RHBDL3, JUNB, PARVG, CDK5RAP2, PHC2, CHST7, CCL3, MEF2A, CUL4A, NLRP3, A4GALT, DAPK1, CYP27A1, IL2RA, CREB3L2, SPN, TGFBI, DNAJB5, DPYSL2, MYADM, FKBP5, CD93, ITGA6, VSIG4, DNAH1, AHR, RHOU, NPC2, EIF1B, HNMT, PPP3CA, RAB38, CYTH4, SRI, NUMBL, CASP7, CD9, GTF3A, DHRS3, FOXN2, ST3GAL5, PXDC1, WNT5A, TBL1X, GJB2, ADGRE3, UST, P2RY2, NFIL3, SEPTIN11, SULF2, ZER1, SLC26A6, PCSK5, TSPAN17, ACADVL, ANKRD28, MON1B, EGR2, PRDX6, OSGIN1, BTG2, KLF9, PDIA4, ATF3, LDLRAD3, RARG, PLPP3, LAMB3, CD55, PER1, CLEC17A, PALLD, GUSB, CDKN1A, ANKRD37, PPIF, GM2A, TMEM123, MRPS6, NEMP1, EMILIN1, CCL2, CCL23, SLC19A2, SMIM3, HLX, MAN1A1, FAM20C, ALDH3A2, SLC9A7, SUFU, SLC1A3, ABCG2, CARS2, PSD3, SLC40A1, PTX3, CCL24, CAMK2D, ADAMDEC1, SOCS6, DNAH17, TNNI2, GPR68, SMAD3, SULT1A1, WARS1, FFAR2, RPIA, LHFPL2, SMPDL3A, CLEC4E, TBL2, MEGF9, ABLIM1, JAKMIP2, VWA5A, CASS4, SLC38A6, INPP4A, MAPRE2, NR4A2, GLIPR2, SMOX, ENDOD1, RFTN1, PFKFB4, IL18BP, SLAMF8, BCOR, PLEC, LPAR6, PHLDB1, FBP1, LRRC32, LGMN, AHRR, CCDC134, TRAF1, PLXNC1, PRMT2IP, LRP3, NOCT, IFITM10, PLA2G7, PER2, SGPP2, OSCAR, SEMA4A, RIN2, CD300A, CACNA2D4, STK38, CCL4L2, PDE4A, NCF2, PPP1R17, LIMD2, ASCL2, SH3BP4, MLXIPL, TNS3, DDR1, RFLNB, RDH11, FOXN3, CCSAP, ARHGEF40, APBB1IP, CYP4F11, TMEM88, LILRB1, HMGB2, FABP4, SLCO3A1, MYO10, FLOT1, AREG, ARHGAP24, ARRDC4, IL1R1, ADAM15, CKS2, GSTM3, FOXO1, PIK3CB, NOTCH3, MALT1, TMEM170B, MET, CCNA1, DAP, SIGLEC10, ITGB8, RCSD1, SLC7A5, LILRA5, PRKCB, CTSL, TFPI, JAG1, IFI30, CD1D, VAMP5, NISCH, RAB7B, MESD, MGAT5, CCL4, PKN1, LRRC25, ZNF319, HTRA1, CRIM1, CITED2, LAT2, VNN2, LMNA, NRIP1, INPP5A, HSD11B1, FYN, KDM6B, P2RY6, TEX2, CAPG, ITGAE, APLP2, GAL, GCKR, CAMK1, TNFRSF12A, EMP1, CMTM8, PDCD1, SCARF1, UBP1, EREG, NMT2, LY9, ZFP36L2, MNMIP1, MAMLD1, ADORA2B, CD38, CEBPD, HAMP, DYRK2, NEK6, MRAS, CPT1A, ALOX5AP, OLIG1, CTSD, LILRB5, RASAL2, FAM20A, DTX4, DCSTAMP, SOAT1, LSS, SLC12A8, ALCAM, SLC7A8, HTRA3, NECTIN2, CYP1A1, IL6, TPST1, NIBAN2, LTA4H, CMPK2, ARID5B, DENND6A, KANSL3, ISOC1, MCEMP1, SFI1, TMCO6, THBD, ARHGAP12, SLC7A11, CD300LF, POLD4, STX1A, BLVRB, PC, TRAF5, TMEM121B, PCTP, TMOD1, TRAPPC14, TJP2, IL36G, FOXO3, ST3GAL4, SEPTIN5, CEBPE, COL7A1, HDAC7, SSR2, EGLN1, SH3BP5, STK17B, FXYD6, GPX1, MCOLN2, SPRY2, TNS1, PDE3B, ADD3, GPR65, FKBP15, RTN2, NT5E, BAG3, CCDC186, SMIM20, PSAP, YBX3, TM4SF19, LAMC1, LSM10, MYO1C, FPR3, SLA, P2RX7, HK2, LPCAT2, SH3TC1, RXRA, CD274, REN, CLEC5A, RCBTB2, CD180, CYB5R1, ACER3, SPTBN5, COL4A2, SLC25A29, KLF11, MIS18BP1, VNN1, ENO2, RNF187, TDRD9, PLXNB2, ETNK2, GPSM1, RBM38, CXCL3, THEMIS2, TUBB2A, HEY1, ZNF366, RASSF5, NCS1, HIF1A, MXD1, HLA-DMB, SGTB, LRG1, LY6E, CPD, SLC17A9, PIEZO1, KANK1, ENTHD1, ACAP3, ITGAL, HEG1, FLNB, MARCHF2, EDNRB, TOB1, TNFSF18, CHST15, PHLDA1, TGM2, SAMD9, FSCN1, HIC1, STAB1, SLC8A1, FCMR, INPP5F, CCL20, PWWP2B

Column: srep40599-s3.xls-atRA_A_f-Unnamed_1
Caption: Supplementary Dataset 2
Genes (636): ENTHD1, ADGRE3, AP1S1, AMZ1, IL36G, TNF, MON1B, ST3GAL6, CHST15, GUSB, UCHL1, LRP3, TP53I11, ADAM15, BTG2, HVCN1, GPR65, NSMF, IL1RAP, HLX, PHC2, SOWAHD, EPHX1, PLXNC1, ITGAE, SH3BP4, AREG, GTF3A, TNFSF18, MXD1, FXYD6, SIPA1L2, ENDOD1, ARHGAP31, SEMA3C, HTRA3, PRDX6, CMTM8, RPS6KA2, MARCHF2, TBL2, TBC1D7, PCSK5, TIMP1, GABBR1, LDLRAD3, CEBPE, PIK3CB, TSC22D1, PLEC, TEX2, LGMN, RCBTB2, CD82, NRIP1, CYTH4, RPIA, FPR2, FOXO3, PHC1, TRAF5, PTGER4, P2RX7, SCARF1, PIK3R1, CYP4F11, CRIM1, FLOT1, MS4A4A, LY9, NUMBL, KLF11, HEY1, SELL, SPN, NFAT5, CCNA1, PRKCD, ITGB8, PSTPIP1, PRDM1, SPTBN5, SLC1A3, ACER3, LILRB1, MAP4, OR8G5, SLC16A10, DDR1, RAB38, MCOLN2, FKBP5, SPRY2, FNDC4, CCDC186, IL3RA, CDKN1A, CLEC17A, ESPL1, PRAM1, COL4A2, AGPAT3, CYP27B1, YBX3, ANGEL1, ARHGAP12, STK38, PI3, LBR, MYO10, SGTB, SQLE, TSPAN33, RAB7B, CASP9, DHRS9, DPYSL2, SINHCAF, CMPK2, SH3TC1, RCC2, EMILIN1, INHBA, CLIP2, APBB1IP, OLFM2, DAP, ARHGAP24, SREBF1, CCL2, VWA5A, FAM20C, MAN1A1, INPP5A, NMT2, PTMS, ADPRH, IL27RA, ITGAL, NPC2, CXCL1, TBL1X, RTN4RL2, LAT2, PFDN1, KIAA0513, ETNK2, SAMD9, REN, HTRA4, CAPN2, MGAT5, ME1, SH2D3C, ANXA11, CDC42EP3, RXRA, ABCG1, PKN1, BATF3, CCL20, HPSE, LDLRAP1, IL2RA, H2AC25, MRPS6, FSCN1, MBP, TBC1D12, THBD, PSAP, TNFRSF18, CD84, FUCA1, ANKRD37, EGLN1, TUBB2A, ZNF319, CCL3L3, FPR3, CARS2, GNPTAB, BCL2A1, PPP3CA, PER2, ADORA2B, DUSP2, ALOX5, EPAS1, KLF9, CDK5RAP2, RGS16, NADK, THEMIS2, SULF2, ALDH3A2, HNMT, RGL1, NLN, ABCA1, SLC7A8, ANKRD28, SLCO3A1, SULT1A1, VPS53, SACK1G, CHST7, CISH, PER1, GPX1, CEBPA, HLA-DMB, G0S2, MESD, CD300LB, GGA2, ZBTB46, SOCS6, CITED2, FKBP15, FLNB, RBM38, VNN2, LILRB5, CREB3L2, ORM1, P2RY6, ATG2A, ATP2A3, SNX18, BCL7B, MYL9, NFIL3, AHRR, CAMSAP2, SELENOI, CST6, RIN2, SDSL, KLF10, PLCB1, SERPINB1, MLXIPL, ZDHHC7, CD300A, SORBS3, FADS1, ARHGEF26, NCS1, PIEZO1, NECTIN2, ADAMDEC1, CCDC71L, RASSF5, CCL24, HTRA1, GJB2, SMIM20, VAMP5, VSIG4, C1orf198, GSTM3, TSPAN17, CPT1A, ADD3, MYADM, MEGF9, CPEB2, AHR, MYO1C, ZFP36L2, UST, HMGB2, CXCL3, BLVRB, SLC25A29, HIC1, PHOSPHO1, WNT5A, NISCH, SCCPDH, LRRC25, FYN, GM2A, SIPA1, ZNF366, CNST, RTN1, EMP3, GPRIN3, SLAMF8, NCF2, PDE4A, MPZL1, SH3RF3, KDM6B, SLC5A3, TLNRD1, ABLIM1, CD226, CTSL, CAVIN1, GLIPR2, RCSD1, NOTCH3, GSN, TFPI2, EMP1, CLMN, TRAF1, SMOX, LSM10, ST3GAL5, MET, VNN1, SH3PXD2B, LHFPL2, SSR2, IFITM10, RHOBTB3, PDIA4, TNS1, JAKMIP2, SMAD3, CCSAP, MRAS, CD14, WARS1, NID1, LAMB3, PDCD1, COL7A1, SLC12A8, SLC7A5, PALLD, FBP1, TGM2, SVIL, CYP27A1, TMEM170B, SMPDL3A, PHLDB1, DHRS3, HAMP, ATF3, PSTPIP2, SCD, MILR1, FCMR, HIPK2, OSCAR, DRAM1, NT5DC2, LMNA, LY6E, FOXO1, SEMA7A, CYP1A1, SLA, GADD45G, CXCL6, NOCT, P2RY2, GYPC, OPN3, FABP4, FAM20A, MAD1L1, SLC19A2, CD300C, TMEM88, SGPP2, PLXNB2, ESYT1, TMCO6, SSBP4, GAL, NCR3LG1, CKS2, P2RY1, LILRA5, ARRDC4, FADS3, NHERF1, RTN2, SHF, PLEKHM3, STAB1, GPSM1, LIF, ASCL2, SLC38A6, DOCK8, PIK3CG, IFI30, TNNI2, CHST11, DTX4, CFP, SFI1, LRRC32, EGR2, FFAR2, STARD4, ANKRD13D, TMEM45B, OLIG1, PISD, CD55, HELZ2, PTX3, PRXL2B, BTBD19, MMP9, TNFRSF4, CLEC4E, SIGLEC10, PC, TKTL1, AHNAK, SRI, LSS, NIBAN2, NEK6, BAALC, JUNB, TJP2, APBB1, SLC9A7, RNF187, CCL23, OSGIN1, POU2F2, DLG4, DOCK5, TGFBI, CAB39L, NR4A2, APLP2, FARP2, PRMT2IP, LAMC1, ITGA5, KIAA0930, CTSD, FIG4, ENO2, SLC40A1, CEBPD, SLC7A11, RHOU, RRAD, RARG, PLPP3, TINAGL1, SLC2A3, APOBR, MALT1, PARVG, EDNRB, EIF1B, LPCAT2, IL1R1, CLEC5A, RFTN1, PLD3, GNG2, CCL3, CD9, TDRD9, TRAPPC14, HSD11B1, KLHDC8B, POLD4, DOCK4, TMOD1, CRADD, UPP1, TMEM123, VAMP8, ARL4A, PLA2G7, KANK1, ZBTB7B, GGH, HNRNPLL, SYN1, MIS18BP1, PPIF, APOC1, ANGPTL4, CLEC4A, SPTBN1, IL18BP, PCID2, CD38, LILRA6, A4GALT, GPR68, RBP7, TOB1, TPST1, PPP1R17, MTMR11, JAG1, CUL4A, NEMP1, TM4SF19, RHBDD2, DNAH1, TCN2, ST3GAL4, DNAH17, STK17B, PDE3B, SMIM3, IL1R2, GCKR, PHLDA1, LILRA1, CCL1, HEG1, UBP1, ACAP3, INPP5F, HEBP1, LPAR6, PFKFB4, IL6, DCSTAMP, NDRG1, HDAC7, PXDC1, LDLRAD4, HIF1A, PAPSS2, FOXN3, SH3BP5, TNFRSF12A, SLC26A6, SDS, CAMK1, EID3, PCTP, SEMA4A, FOXN2, MAMLD1, ZER1, TMSB4X, GDF15, DNAJB5, BCOR, HIP1, BAZ1B, FMNL2, ASB2, NT5E, PTGES, CCL4L1, SLC8A1, EPOP, INPP4A, HK2, KANSL3, DYRK2, MEF2A, ABCC5, REV3L, ATP13A2, ARHGEF40, PRDX1, ISOC1, PLAC8, CD274, PSD3, KLF3, PRKCB, CAMK2D, CCDC134, TNS3, ALOX5AP, EREG, RASAL2, INF2, CD300LF, MCEMP1, ITGA6, SLC17A9, SERPINB2, LIMD2, CD1D, DENND6A, NLRP3, CASS4, TLE3, MNMIP1, SAMD1, DAPK1, SUFU, CPD, SEMA6B, RFLNB, SOAT1, RTL5, MAPRE2, PDGFA, RHOBTB2, ARID5B, ACADVL, RHBDL3, CCL4, VIM, CASP7, CD180, CEP63, SNTB1, TFPI, PLXND1, TMEM121B, CNNM4, BAG3, ALCAM, ADGRG3, ABCG2, LTA4H, ALDH1A1, CAPG, LRG1, CYB5R1, STX1A, PWWP2B, RDH11, CD93, GCLC, CACNA2D4, SNAI3

Column: srep40599-s3.xls-atRA_C_a-Genes_significantly_regulated_by_atRA_during_C_albicans_challenge
Caption: Supplementary Dataset 2
Genes (633): ENC1, MAPK7, HIF1A, SNTB1, VAT1, TM9SF4, P2RY6, IGF2R, SMAD7, NT5E, PRR16, MAN1A1, SLCO3A1, RCBTB2, GPR35, HIVEP3, FPR3, APOL3, MMP9, MAP4, PLEC, CD55, GLRX, FKBP15, CTNNB1, SEMA4A, ANXA11, DCXR, GPR68, CD93, ARHGEF3, PLA2G4A, CEP20, SLA, USP14, CD38, METRNL, APBB1IP, CXCL5, CLMN, RNH1, PCID2, TPST2, CCM2L, OAT, CDYL2, KLF9, GUSB, CTSL, NCR3LG1, TMEM138, USP12, ZNF366, KIAA0930, CAMK1G, ARRDC4, COQ2, RNF187, OLIG1, FHOD1, ATG2A, ST3GAL1, DUSP1, CDA, CD300LF, PTPN2, CEBPA, CAMSAP2, CAVIN1, PTGES, ARHGAP10, GGA2, CAMK1, STEAP4, CALM1, LIF, CD300C, TGM2, SMPDL3A, BCOR, LGALS3, CAPN2, TJP2, CCL2, ZNF319, CLCF1, ZMIZ2, GNG2, TSPAN33, CCL23, RESF1, IGFBP4, SLCO4A1, TMEM255A, SFXN4, NFIL3, GLO1, HNF1B, PTMS, TBC1D2B, LDLRAD4, FAM20A, ALOX5AP, PHLDB1, INF2, KIFC3, CD58, IL27RA, TPST1, CLEC2D, IFNA14, RDH11, NR4A3, KLF3, FMNL3, LAMB3, OSGIN1, ZER1, THBS1, VEGFA, PLD1, PCTP, IL1R2, ACVR1B, SEMA4B, SAMTOR, CYP27B1, UBP1, RTN1, SDSL, PKIG, CDC42EP1, FPR2, ICOSLG, SLC1A3, RUBCNL, PHLDA1, PFDN1, SOAT1, IL36G, PHOSPHO1, CSF2, NFAT5, PHC2, LMNA, EMP1, ZP3, ADAM15, KLF11, CSF2RA, GRK6, DHRS9, GDF15, RCC2, WARS1, EPHX1, OTOF, FBXO30, RASSF2, FCAR, PTGIR, TBC1D13, PLA1A, MSC, IL12A, MS4A6A, EPAS1, PFKFB4, CPT1A, CYP27A1, CCL24, MET, SMOX, CPNE2, TSC22D1, BTK, PPP1R17, TRMT5, ACSL3, TUBB2A, VCAN, SEMA6B, TBC1D8, RPIA, MBP, SERPINB2, CDCP1, IRF8, SCCPDH, LTA, VASH1, CAMKK2, NDUFAF2, RXRA, CLN3, PLP2, SNX18, CNNM4, POFUT1, MYL9, GOLIM4, MEGF9, ASAP1, SEC62, FKBP2, SIGLEC10, FGL2, REN, TIMP1, TRIM36, AIFM2, LIPN, OLR1, C11orf96, SIGLEC12, MCOLN2, CD209, AVPI1, PFKFB3, PEA15, DDIT4, ENPP2, APOBR, PPP1R3B, ADAM19, COL4A2, CHST15, NHERF1, RRP1, GADD45A, RGS16, NOCT, DCSTAMP, CYB5R1, ZNF106, EMP3, MED13L, RAB20, PXDC1, USP6NL, FGD4, MARCHF2, SGTB, TRAF3IP3, KIAA0513, PIM2, BHLHE41, SQLE, NID1, FES, TNFSF18, IL27, UBE2D1, PFKP, RFLNB, FLNB, SLC39A13, CDKN2AIP, H2AC25, CD84, NIBAN1, TTLL4, SSTR2, CD151, GTF2I, PIK3CG, TKT, IL13RA1, SFI1, EPB41L3, SDS, HIPK2, CD83, MON1B, MLXIPL, RDX, PITPNC1, CIB1, CCDC69, RAB7B, LRRC8C, GSR, ACP3, CDC42EP3, SPTBN5, HSBP1, CREB3L2, DNASE1L1, RRAS, SLAMF1, CRIM1, DTX4, ATP2C1, DENND2D, TNFAIP2, CISH, PIEZO1, FFAR3, PLCXD1, LPAR6, ZNF385A, DAPK1, CXCL9, ME1, SLC7A11, NDUFA2, MS4A4A, PLEK, TXNRD1, RASGRP3, NCF2, MARCO, VSIG4, HSD11B1, UTRN, NPC2, GPR65, GCLM, MTSS1, DENND6A, SLC44A1, TINAGL1, SLC25A37, NQO1, FSCN1, TBL1X, SLC5A3, COL7A1, KCNK13, LGMN, SELL, ATF5, MPZL1, ARHGAP31, CLEC4A, SRGN, NEURL3, SMAD3, CXCL11, PDCD1, ST3GAL5, GALNT12, FAM20C, CYB561A3, INHBA, MRC2, LRRC25, CDKN1B, FOSL1, PLPP3, TFPI2, CD276, CDKN2B, LILRA1, LYZ, NOTCH1, CASP7, SCIMP, HAS1, PGS1, MSANTD3, CXCR4, CFP, CCDC71L, ISOC1, KCNJ2, RHOBTB3, RBKS, EIF1B, NRIP1, APLP2, S100A10, CWF19L1, NIBAN2, HTT, WIPI1, PTGER4, KDM2B, IL2RA, LOC102723996, PSAP, RTN2, TIPARP, AGRN, LAMP3, CCL13, THBD, DOCK4, ITGAL, CCL1, KCNMB1, ALCAM, CD300LB, THAP4, LPCAT2, CEBPD, H1-0, CLEC2B, TRAF3IP2, MITF, NMB, STAC3, NSMF, CRADD, EGR2, PISD, TNFRSF21, PDXK, TLE3, PRKCB, MYO10, FPGS, DYSF, DNAH17, TMEM158, CD109, NDRG1, ATP13A2, P2RY2, NCF1, CPD, CLIC3, FOSL2, AHRR, CUEDC2, TMEM243, GYPC, CDC25B, ARHGEF40, SLC11A1, SREBF1, PDGFB, DPYSL2, CASP9, SRC, LBR, MDK, ADO, JAKMIP2, MNDA, MCEMP1, KANK1, TFRC, IL12B, CASS4, CAPG, P2RX7, CNST, TNFRSF18, BCL7B, CD9, CD300A, CCDC186, NEMP1, MOSPD2, ATXN1, FBP1, PAPSS2, SMIM3, ITPKB, FCER2, CTSD, SAV1, PRMT2IP, SPINK7, ABHD17C, CLIP2, ELL, UCP2, RASGEF1B, CD14, TBL2, RHOF, BCAT1, CUL4A, LILRA5, HHLA2, ASCL2, NLRC4, CIITA, CCL20, INPP5A, MPP1, CLEC4E, DYNLT5, DHRS3, TNC, MAP3K14, CXCL3, SEMA3C, PPP1R9B, RCSD1, FPR1, DPYSL3, CLEC5A, PLA2G7, ADD3, GBP7, OLIG2, IFNB1, STAT5A, SELENOI, RPS6KA1, PLXND1, RGS1, SLC16A10, ABHD4, IL3RA, ANKRD33B, PIK3CB, SLC27A3, TLK1, CHST11, TSEN34, NEK6, CD86, PPARG, PLXNB2, HBEGF, PRDX1, GCLC, GZMB, CST6, ADGRE3, GK, SGPP2, UPP1, SRXN1, LRG1, ITGA6, AIM2, SERPINB1, KCNAB2, TGFA, CLEC6A, PPIF, DAGLA, MGAT5, HNMT, BTBD19, ITGB2, MYO1E, NRP1, ELOVL5, NENF, RASA2, TNS3, TNFRSF4, NLN, CLDN1, TNIP3, CPNE8, SORT1, VDAC3, MPC1, IFI30, LHFPL2, TESPA1, CYP1B1, ZC3H12C, APOL4, TCN2, TALDO1, NEXN, SNAI3, MRPS6, PKN1, ADGRG3, PSD3, ANGPTL4, CEMIP, ABCC1, FOS, KLF2, SPMIP3, CDK5RAP2, ENDOD1, SLC26A6, CD1D, STARD4, APOC1, GSN, SYN1, GABBR1, EDN1, AHNAK, ST3GAL4, PLAC8, VIM, DNAJB5, CD80, ALDH3A2, IL2RB, PPP3CA, PLAAT4, EXOSC4, PLEKHM3, BATF3, FAM43A, TMCO6, CCDC28A, SLC8A1, SLC25A25, SLC43A3, PIR, CACNA2D4, LONRF3, DAP, ACADVL, RASSF5, MMP19, PLXNC1, CCDC86, TKTL1, HEBP1, G6PD, LRRC32, GPR137B, ATP2A3, CD82, HIP1, ZBTB7B, MDFIC, ABCA1, PDE4DIP, BCL2, PRKD3, MPHOSPH6, SGK1, TSPYL2, AK2, KLF10, ASAH1

Column: srep40599-s3.xls-atRA_C_a-Unnamed_1
Caption: Supplementary Dataset 2
Genes (634): HBEGF, IFNB1, ITGA6, GPR65, CAMK1G, CD14, CXCR4, CCL13, NDRG1, IL1R2, NEMP1, SLC25A25, LMNA, H2AC25, TSPYL2, DENND6A, SLC16A10, ASCL2, PTGES, LPCAT2, PIK3CB, DAPK1, EPAS1, PKIG, PPP3CA, GABBR1, TSPAN33, IGF2R, EMP1, SORT1, USP12, LRRC32, SMIM3, MLXIPL, RDX, CDC25B, ST3GAL1, ATXN1, CCDC28A, SGPP2, CD300C, TSC22D1, ZBTB7B, S100A10, HAS1, IL3RA, PHOSPHO1, EIF1B, TMEM138, CD300LB, AGRN, RAB7B, KCNK13, MPZL1, PTGER4, APOL4, ALDH3A2, SERPINB2, LHFPL2, TPST1, LYZ, MON1B, CTSL, CAPN2, BATF3, CCDC71L, KIAA0930, CFP, RCBTB2, BCL7B, TRAF3IP3, FLNB, SAMTOR, CD209, CUEDC2, TNFRSF18, ANGPTL4, CDC42EP1, NIBAN1, CAMK1, KDM2B, NLN, SLC1A3, TGM2, CPT1A, ATG2A, LILRA5, PHC2, ANXA11, PPIF, SEMA6B, TKTL1, CCL24, PLEKHM3, CLMN, TLE3, VDAC3, NENF, COQ2, AK2, SRXN1, ENPP2, RCSD1, ENDOD1, LIPN, PIK3CG, CDYL2, RASA2, MS4A6A, TXNRD1, SMPDL3A, CLCF1, GSR, TKT, KIAA0513, NLRC4, GK, CCM2L, FAM20C, MRC2, LTA, LAMP3, DTX4, DENND2D, THBS1, TIMP1, CD300A, TLK1, CASS4, CSF2, TINAGL1, CLIC3, GZMB, DNAJB5, SQLE, MAP4, SCIMP, NPC2, CD80, GTF2I, NOTCH1, MYO10, GPR137B, LBR, STAT5A, RRAS, RHOF, CCL20, PLXNB2, ACADVL, CRADD, FFAR3, SRGN, MAPK7, SRC, UTRN, CDKN1B, OLIG1, REN, BCOR, TNFRSF21, TSEN34, LRRC8C, IL2RA, PITPNC1, CLN3, CDA, SMAD3, NEXN, HTT, LILRA1, CXCL3, P2RY6, NEK6, NMB, KLF2, FAM43A, SLC25A37, SNX18, TBC1D2B, SELENOI, LPAR6, HNF1B, SLA, ZNF366, LGMN, ALOX5AP, SNAI3, ALCAM, SNTB1, CHST11, PFKFB3, AHNAK, GCLC, MTSS1, PLAAT4, NDUFAF2, ENC1, VCAN, HIVEP3, MRPS6, SPINK7, ADAM15, IFI30, CDK5RAP2, PLEK, SMAD7, EXOSC4, WARS1, RAB20, PLAC8, CHST15, NIBAN2, RASSF5, TBC1D13, DAP, RPIA, PDGFB, DPYSL2, ARRDC4, OTOF, CD83, MED13L, NRP1, TNIP3, GOLIM4, CD9, CDC42EP3, DCSTAMP, EDN1, SLC39A13, APLP2, ASAP1, APBB1IP, KANK1, CNNM4, CASP7, CAMSAP2, IL2RB, ZMIZ2, SLC5A3, NR4A3, GNG2, MDFIC, BCAT1, NHERF1, INHBA, DNAH17, HHLA2, FKBP2, PLXND1, SLC43A3, TFRC, MS4A4A, ABCC1, CIITA, HIP1, FAM20A, CCL23, CEP20, CLEC5A, VAT1, DOCK4, PDXK, NEURL3, CDCP1, ARHGEF3, PRR16, ACSL3, FSCN1, MBP, GGA2, PXDC1, CYP27B1, IFNA14, GUSB, SREBF1, JAKMIP2, UPP1, COL7A1, ATF5, GRK6, IRF8, AVPI1, SLCO4A1, CDKN2AIP, ABHD17C, AIFM2, PCTP, USP6NL, PISD, MET, ZNF106, ZP3, HEBP1, CEBPA, TNFRSF4, ELOVL5, DNASE1L1, MYL9, SFXN4, CPD, KLF3, ASAH1, VEGFA, ANKRD33B, PCID2, TNFSF18, MPHOSPH6, FPR1, CD86, ARHGAP10, MDK, EPHX1, CUL4A, EGR2, TFPI2, TBC1D8, TBL2, PSD3, NRIP1, CIB1, PIR, OAT, CXCL5, P2RY2, RESF1, TMEM255A, PSAP, RFLNB, LRRC25, HIF1A, CWF19L1, TRAF3IP2, CREB3L2, EMP3, CASP9, SYN1, CXCL11, CCDC69, MARCO, UCP2, DDIT4, CD109, CTSD, FES, TUBB2A, MEGF9, ATP13A2, PFKP, GADD45A, PHLDA1, IL12A, LRG1, CEBPD, CLDN1, ABHD4, RASGRP3, SOAT1, CEMIP, TNFAIP2, CCDC186, SLC26A6, ATP2C1, SDS, TMEM243, FPGS, TTLL4, CCL2, ACVR1B, CLIP2, RUBCNL, CPNE2, GLO1, CRIM1, CALM1, OLIG2, CLEC2B, INPP5A, KLF11, NCF2, ZNF385A, PIEZO1, INF2, KLF10, SFI1, DCXR, PIM2, MPP1, DUSP1, PLPP3, GDF15, LGALS3, H1-0, MSANTD3, CD82, FBXO30, IL27RA, STEAP4, COL4A2, ADGRE3, TALDO1, PGS1, VIM, PRKD3, TCN2, SERPINB1, CYB561A3, MOSPD2, MYO1E, TNC, PLD1, GSN, PPP1R3B, CYP1B1, RGS1, METRNL, PRKCB, SAV1, TBC1D7, CST6, MCEMP1, ADGRG3, BTBD19, ARHGEF40, RRP1, TBL1X, GPR35, MGAT5, FGD4, GBP7, FOSL2, IL12B, PLCXD1, TJP2, KCNAB2, TMEM158, RPS6KA1, APOC1, RASSF2, CTNNB1, SLCO3A1, PPARG, GYPC, PEA15, PDE4DIP, P2RX7, TRMT5, RASGEF1B, AIM2, NOCT, PPP1R9B, THAP4, RGS16, MMP19, MCOLN2, FOS, RXRA, RDH11, IGFBP4, CD1D, MMP9, CLEC2D, SPTBN5, ME1, WIPI1, PLA2G7, FPR3, ITGAL, HIPK2, ATP2A3, MARCHF2, HSBP1, DHRS9, ADO, MNDA, RTN2, DHRS3, ABCA1, UBE2D1, FBP1, PLP2, DPYSL3, RCC2, FKBP15, CDKN2B, NSMF, ITGB2, TPST2, SEC62, NFIL3, CCL1, TM9SF4, RTN1, SCCPDH, SEMA4B, VSIG4, CD151, IL27, PLA2G4A, KLF9, ST3GAL5, GPR68, CD84, KIFC3, GALNT12, CD300LF, SDSL, STARD4, UBP1, CSF2RA, PRMT2IP, ACP3, OSGIN1, RNF187, FOSL1, CLEC4A, SIGLEC10, EPB41L3, SLC8A1, CISH, ICOSLG, SPMIP3, CYP27A1, NDUFA2, PTPN2, CPNE8, DYNLT5, CNST, ZC3H12C, SEMA3C, CD276, PTGIR, LDLRAD4, LONRF3, FGL2, TNS3, ADD3, CLEC4E, FPR2, BTK, THBD, PLXNC1, POFUT1, ARHGAP31, CD55, SGK1, C11orf96, PPP1R17, CAVIN1, ORAI1, MAN1A1, MSC, TIPARP, CACNA2D4, DAGLA, FMNL3, VASH1, NT5E, CAMKK2, KCNMB1, LAMB3, FCAR, ISOC1, TRIM36, USP14, BCL2, SEMA4A, FCER2, PDCD1, ST3GAL4, NFAT5, SELL, PLEC, MITF, FHOD1, AHRR, APOL3, RNH1, IL36G, TMCO6, CD93, BHLHE41, IL13RA1, NID1, SGTB, PTMS, SLC27A3, SMOX, OLR1, MAP3K14, HSD11B1, STAC3, TESPA1, CD38, ITPKB, NCF1, DYSF, SLC11A1, APOBR, SLAMF1, PFKFB4, PRDX1, GCLM, GLRX, TGFA, ZER1, MPC1, PHLDB1, RBKS, PAPSS2, HNMT, NCR3LG1, SIGLEC12, ZNF319, CAPG, ADAM19, PLA1A, CD58, SLC44A1, G6PD, NQO1, RHOBTB3, CXCL9, PFDN1, LIF, SLC7A11, CYB5R1, PKN1, ELL, CLEC6A, CCDC86, SSTR2, KCNJ2

Column: srep40599-s3.xls-atRA_E_c-Genes_significantly_regulated_by_atRA_during_E_coli_challenge
Caption: Supplementary Dataset 2
Genes (982): IL36RN, BEST1, IL6R, TOMM70, C1QTNF1, RSL1D1, ASCL2, SQSTM1, OSGIN1, ACSL3, MTHFS, AHRR, PKD2, LRRC25, HES4, PDGFB, VAT1, ST3GAL4, NIPAL4, CLEC2D, AGRN, IRS2, SLC35D2, HYCC1, FAM124A, VDR, HK3, TLE3, DNASE2, CAPN1, PDGFRL, BCL2, LILRA6, HBEGF, MCEMP1, CARD6, EIF1B, ABHD17C, ZNF366, DIMT1, TNFSF14, GBP1, IFT57, TSEN34, TRMT10C, POLR2G, CUL4A, FLOT2, MYLIP, PTGES, GCKR, GSKIP, DGCR2, IMP4, ARHGAP31, ADGRB1, LIPN, NRARP, GNAI2, OTUD4, ATP2B1, APBB1IP, MMP19, RTP4, MAPK7, TBC1D8, APOL2, SOAT1, TMEM88, SOS1, TMEM123, MGAT5, SPTBN5, PDSS1, SRC, DNAAF1, CDK5RAP2, CCL3L3, DNTTIP2, LILRB1, ADPRS, PITPNC1, IL20, ARSA, SAMTOR, USP12, SLC7A1, MAST3, MGAM, SLC11A1, UCP2, RASA2, POLR3C, PUM3, C22orf42, PPCDC, MAVS, CEBPA, SLC9A6, NDRG1, RGS1, NFAM1, RGS16, SYNGAP1, LILRB3, RGL1, PKN1, VPS53, LUZP1, SOS2, CRIM1, CHST15, IFIH1, ALOX5AP, IL17RA, CSF3, WIZ, SLC22A1, TMCC3, NID1, BCL2L1, CD84, TMEM140, OSTF1, DUSP10, GZMB, MSC, NSMAF, ZNG1B, DHRS3, GCLC, NPC2, NOCT, GADD45G, MMP1, TREM1, SLA, MARCHF3, SLC38A5, GTF3C6, TASOR2, NOP56, LDLRAD3, SERPINB7, DENND4A, LTA, APH1B, RDX, CLEC4E, LSS, NDP, PPP3CC, ZBTB10, PPTC7, PHF21A, GCLM, PTMS, SLC26A4, PLEK, FNDC3A, ZNF146, HCAR2, MPG, MUCL1, WIPI2, IER3, ARRDC4, PRMT5, IL12B, TMEM205, MGAT4A, WAS, PIGS, BOD1, SMN1, NUMA1, LPCAT2, PMP22, RALGAPA2, IFT52, SLC9A1, CIB1, EIF2S1, TGFBR2, HNMT, PNO1, ASAH1, SUSD1, NOL6, PHF10, TTLL4, PRKCB, PTPN9, LASP1, PLK3, KBTBD11, PINK1, C11orf24, CDC42EP3, GABARAPL1, CFLAR, CLINT1, PLEKHF2, CAMK1G, UBAC1, MRAS, PLEKHM3, GGA2, CCRL2, ALKBH7, RGS19, TNFAIP2, MS4A4A, PPRC1, ADAP1, SEC62, LRPPRC, GIT1, CD69, HMGB2, APAF1, ATP13A2, FPR2, EIF2A, RSAD2, REL, RRP1, ST8SIA4, MAP3K8, CD40, PDE4A, VEGFB, SLC16A3, SDSL, DUS3L, SH3PXD2B, AK6, CYBC1, JADE2, IL21R, ADGRG3, TSNARE1, SLC16A6, CCL22, LBR, DHX58, EXOSC4, NIP7, SPATC1, RRAD, ISOC1, AP1S1, SINHCAF, IRF2, EIF4ENIF1, PAXIP1, GGH, PSAP, LDLRAD4, MYO1E, MYC, C5AR1, STAT5A, F3, STK26, EML3, SRM, FH, NFKBID, RIPK3, ULK1, GLIPR1, AP2A1, CD226, QSOX1, SMAD3, IDO1, CDKN1A, PLCB3, DUSP2, BAALC, LRRC32, MAD1L1, LRG1, CD86, SLC1A5, AP2S1, PIEZO1, TWF2, MPC1, CCM2L, NOB1, CCR7, HCAR3, TBC1D9, CSF1, MYO10, CXCL9, GUSB, PDE4D, STARD7, CLN3, CD55, CTSL, NUP188, RAB12, TNFRSF9, MCOLN2, DOLK, GLIS3, NAA15, APPL2, TSHZ3, NLN, KLF6, C19orf38, FAM20A, ADA, CCL23, NIFK, TMEM255A, B3GNT7, SLC8B1, ANGPTL4, MCM5, FNBP1, PNPLA6, CDA, SLC5A3, APOL1, RASGRP1, PLEKHG2, SPATA13, FEZ1, VAV3, ATRN, UBE2D1, CXCL1, RIOX1, SASH1, GPR137B, MAF, CXCL8, IL6, IFIT3, MARCHF1, NCKAP1L, CPEB2, CXCL11, ARID3A, TXN, APBB3, USF1, IRF8, MREG, HSD17B11, FOSL1, ADAM17, FAM20C, IL15, ARNT, MEGF9, C1orf162, DOK1, SRGN, CTDSP2, SNTB1, VAMP8, LRIG1, DENND1C, C1QBP, FMNL3, NRIP1, PXDC1, SRI, NHERF1, AMIGO2, MNDA, SEMA4B, ATP2A3, ELOA, TNFSF9, SLC1A3, TTC39A, LILRA5, LAMTOR2, HSPB1, GPR171, ZC3HAV1, PITPNM1, BIRC3, DLL1, COL7A1, SYN1, KCNE5, VARS1, PHACTR1, TRAF1, IL24, TIMP2, P2RY2, KLF4, DOCK4, CDKN2B, RRN3, TCN2, AGPAT1, DENND10, THBD, MRPL15, KCNJ2, IL36G, CD83, NOP16, THEMIS2, GNL2, DYSF, HEBP1, ARMCX1, TMEM158, ABTB2, CYP27A1, TCIRG1, STOM, SRFBP1, P2RX4, NSUN2, MAPK14, MFSD2A, RIPK2, FES, ACER3, GAL3ST2, CCR1, CMIP, PIK3R1, ZDHHC7, ATF7IP, CD58, ARHGEF3, CHI3L2, CCL1, NOSIP, CKB, FBP1, WSB1, NOP58, FCGR1A, RAB13, OGFRL1, CD163, EGR2, VPS13C, HTR7, SLC39A1, DENND6A, GMPR2, SAMD9L, TLR1, CLUH, PNPT1, NOLC1, G3BP1, NOP2, PDE7A, SGPP2, CD82, OSGIN2, BTG2, UBXN2B, RAPGEF2, NCKAP5L, SFR1, VIM, TBL2, LILRA1, CLCF1, MAN2B2, EBI3, SEMA7A, ACAP2, CTSV, ZNF385A, CHP1, ARL5B, TBC1D14, SMG7, PLPPR2, RASSF5, GEM, SLC43A3, CASP1, NBPF9, SAV1, NIBAN1, MMP10, CD300A, APOBR, NKX3-1, LAIR2, ZNF319, FCGR3A, FGD3, NCR3LG1, SESN2, CCR2, PPM1M, GPR65, SLC49A4, KANK1, CCDC69, OLR1, NR4A3, SMAD7, ARHGAP30, EBF1, CD300E, NCK2, KCNMB1, SLC7A11, ADPRH, ACKR3, ZNF316, RFLNB, SIAH2, C1orf21, MYPOP, ID2, TAF12, SLC16A1, NDE1, LAMP3, LOC102723996, FURIN, RHOF, DDX56, WNT5B, CD300LB, MET, RDH11, PHF23, RASD1, MKNK2, GPR84, MAP3K14, KMO, SNX18, GLS, CUEDC2, MAP4K4, PLAGL1, PTX3, TCERG1, IFIT2, IFNG, MDFIC, FOXP1, TMEM176B, TMEM41B, HTT, KLHL21, ASTL, PTPA, PLXND1, HRH2, PMAIP1, ETV7, KLF2, NR4A2, ADGRE3, DOT1L, UBE2E1, LILRA4, NPL, SMYD5, NR1D1, ASAP1, IL1A, MAN1A1, H1-0, PRR16, NEDD4, TNFRSF14, EPAS1, GTPBP4, IRAK2, AHNAK, CCL4L2, RPUSD4, ETS1, ORM2, PRMT2IP, PI3, CLMN, PELI1, GPATCH4, RHOQ, ADAM19, IRAK4, SIGLEC10, DNAJB6, IL19, TNPO1, PLIN3, STK24, GLA, CASP3, DGAT2, POLR1C, MPP1, HMGCS1, CFAP46, EIF5A, FOS, TRIP10, SSH2, ZCCHC14, CCDC28A, SSBP3, TEX10, UBTD2, PLAT, HSH2D, CYB561A3, AGPAT2, HSPD1, SMPDL3A, BCOR, ZNF106, CORO1B, NAGA, ENPP2, NDUFA2, USB1, EIF5AL1, CASP5, SPAG9, TMEM71, S100A9, OLIG1, SYK, IL23A, NCF2, HEXB, CCL18, EPOP, ENG, REN, ALOX5, ESF1, P2RX7, EDN1, C2CD4A, NLRC4, RIT1, RNPEP, LAD1, IL10RB, HPSE, PCK2, AKAP13, MYO1F, CSF1R, ORM1, SLC16A10, ST6GALNAC4, VDAC1, FLNB, BCL2L2, USP36, MMP7, ECH1, ACSS2, SPAST, FSCN1, HIVEP3, SVIL, BYSL, PHC2, TGM2, MTSS1, CMPK2, ACVR1B, ITGAM, HCFC1, DNAJB4, WDR43, CD14, XPO7, SH2D3C, CALCOCO1, GJA3, MBOAT7, GRK6, NT5C3A, KLF9, TJP2, SOWAHC, CCL3, TRAF4, IPMK, PDE6D, CTSH, DOCK10, B4GALT1, SGK1, AK4, NEU4, WIPI1, ZBTB32, CPM, MAP3K4, ATP1B1, XKR8, TKTL1, STRIP2, LAMB3, DCTN3, BANP, ABCE1, CD300C, P2RY6, SGTB, DDX21, PTGIR, ETV3L, FFAR3, ETV3, MRPS10, TIPE2, AEN, POLR3D, LMNA, GALNT12, SPINK1, YIPF1, GPR31, MARCHF2, CCT2, APOBEC3A, MAFF, GK5, TNFAIP8, C1orf216, CDYL2, ISG15, RPIA, CYP3A5, CD93, CYB5B, NRP1, LILRA2, CSF2, BATF3, SEMA6B, VCAN, CPXM1, CLEC12A, CMTM7, DRAM2, UTP4, SIPA1, UNC13D, RPS6KA1, ZNF267, BCAT1, PRXL2C, ERGIC1, TIMP1, CXCL2, PRDX1, FCER1G, NPM1, CYB5R4, C17orf107, MAPK13, SPIN1, MAMLD1, CDKN2D, ATG2A, RAB20, APLP2, TFRC, B3GALT6, PXN, NOP14, ARRB2, PRKACA, ENPP4, HS6ST1, IRF1, CTSB, UBL7, SLC44A1, PPP1R17, KDM2B, PHLDA2, DNPEP, NFKB1, ZC3H12C, HSPE1, MCTP2, TSR1, AIF1, PTGER4, AMPD2, FKBP5, TNFRSF18, PRDX6, PES1, SCARF1, ARHGAP18, LIN54, HMOX1, CCL19, RND1, TENT4A, PPP1R21, IL15RA, GRWD1, NEURL3, NCF1, PEX2, MARCO, NIPA1, EXTL3, MRPL14, LSG1, HPD, TSPAN33, WDR4, ZDHHC20, B3GNT2, KDM6B, PLIN2, CDK4, DNAJC4, EPM2AIP1, FNDC4, GPR68, DNAJB5, MRPS6, INSIG1, PPIF, MYADM, FKBP15, RASGRP2, ZNF76, IFI27, SLC25A32, PABPC4, PNKD, CXCL10, MILR1, PLA2G7, DOK3, TXNRD1, CYP7B1, TXNDC17, MSANTD3, GJB2, BCL2L14, DUSP5, DUSP3, ENGASE, GBA1, MOSPD2, HHLA2, PAK1IP1, HMGN2, HSPA9, RCC2, SLC22A4, ISG20, CLIC2, CDIPT, CCDC71L, PIK3CG, FAM186B, GNL3, NUCB2, E2F6, RASGEF1B, LYSMD2, PWP1, DDX28, TBXAS1, GALNT2, CAPN2, PAPSS2, CFP, SASH3, SERTAD2, NXT2, INF2, STK17B, LRP1, ALCAM, IL27, INHBA, CAMKK2, CEP135, ABCF1, ZNF277, EIF3B, FNBP4, LMAN2L, RAB11B, IPO5, RAP2C, LDAF1, NEMP1, RAB34, FCAMR, FYB1, MAPK6, PLBD2, LHFPL2, PCGF5, CEMIP, SGF29, PCTP, FCHO2, PYGL, MGLL, NSMF, NAT10, TSC22D1, CD80, SH3BP5L, CCL4, ABCC1, MAN2A2, CCL24, ARL6IP5, DPYSL3, GSR, OSCAR, BOP1, DAGLA, ATP2C1, DDAH2, CSTF3, SLAMF7, TNFRSF4, MRPS11, BCAP29, NBN, NRP2, RGS2, YRDC, DNAJC2, TRIM36, TGFBI, DNAJC3, CLEC5A, ARID1A, LONRF3, NR3C1, PCNX1, PKIG, SLC16A7, LMBRD1, CCL5, PECAM1, RESF1, AGFG1, CTSD, PCID2, PPP2R5D, CTNNBL1, TTC32, SDS, KIFC3, CEBPZ, SNX10, DUSP4, MOB3C, TNF, GIMAP7, SMOX, VEGFA
